Paper: PMC8293822
Source: Rummagene, which extracts columns of genes from supplementary tables. Genes are given as human symbols even where the study used another organism, and not in the table's order.

Column: supplementary_bbaa268.docx-1-Genes
Caption: large network as the background network with 169 710 edges in total (see the **Supplementary Data**)  Click here for additional data file
Genes (7): BRCA1 CDH1 GATA3 MAP2K4 MAP3K1 PIK3CA TP53
